Source: Rummagene, which extracts columns of genes from supplementary tables. Genes are given as human symbols even where the study used another organism, and not in the table's order.

Genes (56): BMS1 CD1A DIS3 DNTTIP2 EMG1 EXOSC1 EXOSC10 EXOSC3 EXOSC4 EXOSC5 EXOSC8 EXOSC9 FCF1 HAS1 HEATR1 IMP3 IMP4 MPHOSPH10 NOB1 NOL6 NOP2 NOP56 NOP58 PDCD11 PES1 PGK1 PNO1 PUM3 PWP2 RBM28 RCL1 RPF2 RPH3AL RPLP0 RPS13 RPS27A RPS5 RRP12 RRP9 SOFU1 SUMO1 TBL3 TRMT1 UTP11 UTP15 UTP18 UTP20 UTP3 UTP4 UTP6 WDR12 WDR3 WDR36 WDR43 WDR46 WDR75
Column: pbio.1002083.s016.docx-0-
Caption: for a comprehensive analysis of the protein composition of the Dhr1K420A particle (Fig. 3B; **S1 Table**)  Mass spectrometric analysis of Dhr1K420A particle.Mass spectrometric analysis was carried out on affinity purified Dhr1K420A (TEV-13xmyc-tagged) and mock (untagged) particles. Affinity purified particles were subjected to in-gel trypsin digestion and peptides identified by mass spectrometry. The number of peptide spectral matches (Σ #PSM) and molecular weight (MW) are given. Hits are grouped into known complexes and color-coded. As a rough proxy for abundance, PSM was divided by molecular mass and normalized to the value for Dhr1 (PSM/MW).(DOCX)  Click here for additional data file

Paper: PMC4340053
